Gene lists read by software from the paper's tables and supplementary files (Rummagene). Names were converted to human gene symbols, whatever the organism studied; row order is not kept.

Genes (6): IL13, CD40LG, IL9, FCER1G, HLA-DOB, FCER1A
Column: v1.xml-Table_2-Gene

Genes (30): IL9, HLA-DRA, FCER1A, HLA-DPB1, HLA-DOB, MS4A2, CD40LG, HLA-DOA, PRG2, IL5, HLA-DPA1, IL13, IL4, HLA-DMA, CCL11, HLA-DQB1, HLA-DQA1, HLA-DRB1, HLA-DMB, HLA-DRB5, EPX, TNF, HLA-DQA2, HLA-DRB3, HLA-DRB4, CD40, IL10, FCER1G, RNASE3, IL3
Column: v1.xml-Table_4-Gene_symbols

Paper: PMC3767408
